Source: Rummagene, which extracts columns of genes from supplementary tables. Genes are given as human symbols even where the study used another organism, and not in the table's order.

Genes (5): TBL1XR1, NOTCH2, CD58, TNFAIP3, KMT2D
Column: 13000_2023_1422_MOESM2_ESM.docx-0-Gene_Symbol
Caption: There were abundant neoplastic lymphoid cells (Fig. **1**)  Additional file 2: Table S1. Targeted mutational analyses were performed in all three cases

Genes (8): CR2, BCL2, BCL6, CD4, MME, CXCL13, TNFRSF8, CD8A
Column: 13000_2023_1422_MOESM3_ESM.docx-0-Primary_antibody
Caption: immunostainer using UltraView detection kits. The panel of antibodies can be seen in Table S**2**  Additional file 3: Table S2. Details of primary antibodies used for immunohistochemical staining

Paper: PMC10712042
